Source: Rummagene, which extracts columns of genes from supplementary tables. Genes are given as human symbols even where the study used another organism, and not in the table's order.

Genes (47): CHEK2 NBN POLH RAD51 INO80 HFM1 TELO2 PNKP ERCC3 FAN1 XPA ATM UNG ATR PMS2 POLG FANCI POLK TUBGCP4 FANCA MUTYH MLH3 TDP2 IDH1 FANCL ERCC2 RRM2B GTF2H5 ERCC4 RAD51C TP53 ERCC6 RAD54L TTK RAD54B BRCA2 MSH6 FANCD2 LIG1 NTHL1 DNA2 BLM MSH2 OGG1 PCNA BRCA1 FANCC
Column: 41467_2022_28945_MOESM6_ESM.xls-Supplementary_Table_3-Unnamed_4
Caption: POLG1 and OGG1 were significantly enriched in men with EA (p < 0.05) (Fig. **3**)  Supplementary Data 3

Genes (46): UNG RAD54B IDH1 XPA FANCI GTF2H5 PCNA PNKP POLK NBN RAD51C TTK ATR CHEK2 BRCA1 FAN1 NTHL1 RAD54L FANCC ERCC4 OGG1 FANCA ERCC6 BLM MLH3 POLH ERCC3 RRM2B INO80 PMS2 TELO2 HFM1 MUTYH MSH6 POLG ATM FANCD2 DNA2 BRCA2 TDP2 TP53 MSH2 ERCC2 FANCL RAD51 LIG1
Column: 41467_2022_28945_MOESM8_ESM.xlsx-Figure_2a_2b-Gene; 41467_2022_28945_MOESM4_ESM.xls-Supplementary_Table_1-Unnamed_1
Caption: in CPDR cohort of AA or EA men, in comparison to corresponding control cohorts22. BRCA**1**  Supplementary Data 1

Genes (8): PMS2 RAD54L RAD51 BRCA1 FANCL POLG RAD54B CHEK2
Column: 41467_2022_28945_MOESM8_ESM.xlsx-Figure_3A-Gene

Genes (6): MUTYH ERCC2 FANCA MSH6 OGG1 POLG
Column: 41467_2022_28945_MOESM8_ESM.xlsx-Figure_3b-Gene

Genes (9): PALB2 BRIP1 CHEK2 ATM PMS2 BRCA1 NBN BRCA2 FH
Column: 41467_2022_28945_MOESM4_ESM.xls-Supplementary_Table_1-Unnamed_3
Caption: in CPDR cohort of AA or EA men, in comparison to corresponding control cohorts22. BRCA**1**  Supplementary Data 1

Genes (20): BRCA1 RAD51B ATR GEN1 RAD51D BARD1 MSH6 ABRAXAS1 MLH1 ATM MSH2 CHEK2 RAD51C PALB2 BRCA2 XRCC2 BRIP1 PMS2 NBN BAP1
Column: 41467_2022_28945_MOESM4_ESM.xls-Supplementary_Table_1-Unnamed_7
Caption: in CPDR cohort of AA or EA men, in comparison to corresponding control cohorts22. BRCA**1**  Supplementary Data 1

Genes (28): ERCC3 CHEK2 RAD17 RPA2 PMS1 GTF2H4 XPA MUTYH BRCA2 FANCE FANCG MSH2 MMS19 EME2 ERCC2 FANCF ATM PARP3 FANCL XPC CDK7 ERCC6 MRE11 BRCA1 PALB2 FANCD2 RAD54L FANCM
Column: 41467_2022_28945_MOESM4_ESM.xls-Supplementary_Table_1-Unnamed_9
Caption: in CPDR cohort of AA or EA men, in comparison to corresponding control cohorts22. BRCA**1**  Supplementary Data 1

Genes (22): RAD50 TP53 PMS2 RECQL RAD51D MSH2 MUTYH FANCM BRIP1 CHEK2 RAD51C MSH6 NBN RNASEL MRE11 BRCA2 STK11 PALB2 BARD1 MLH1 BRCA1 ATM
Column: 41467_2022_28945_MOESM4_ESM.xls-Supplementary_Table_1-Unnamed_11
Caption: in CPDR cohort of AA or EA men, in comparison to corresponding control cohorts22. BRCA**1**  Supplementary Data 1

Genes (14): MLH1 RAD51C NBN BARD1 RAD51D BRCA1 CHEK2 MSH6 BRCA2 MSH2 BRIP1 PMS2 PALB2 ATM
Column: 41467_2022_28945_MOESM4_ESM.xls-Supplementary_Table_1-Unnamed_17
Caption: in CPDR cohort of AA or EA men, in comparison to corresponding control cohorts22. BRCA**1**  Supplementary Data 1

Genes (8): BRCA1 FANCC ATM PALB2 BRCA2 FANCF CDK12 ERCC2
Column: 41467_2022_28945_MOESM4_ESM.xls-Supplementary_Table_1-Unnamed_21
Caption: in CPDR cohort of AA or EA men, in comparison to corresponding control cohorts22. BRCA**1**  Supplementary Data 1

Genes (5): BRCA2 ATM MSH2 BLM FANCA
Column: 41467_2022_28945_MOESM4_ESM.xls-Supplementary_Table_1-Unnamed_27
Caption: in CPDR cohort of AA or EA men, in comparison to corresponding control cohorts22. BRCA**1**  Supplementary Data 1

Genes (7): ATM BRIP1 CHEK2 BRCA1 PALB2 NBN BRCA2
Column: 41467_2022_28945_MOESM4_ESM.xls-Supplementary_Table_1-Unnamed_33
Caption: in CPDR cohort of AA or EA men, in comparison to corresponding control cohorts22. BRCA**1**  Supplementary Data 1

Genes (16): BARD1 TP53 RAD50 NBN ATM BRIP1 MRE11 XRCC2 BRCA2 CHEK2 MSH6 BRCA1 PMS2 PALB2 MLH1 RAD51C
Column: 41467_2022_28945_MOESM4_ESM.xls-Supplementary_Table_1-Unnamed_37
Caption: in CPDR cohort of AA or EA men, in comparison to corresponding control cohorts22. BRCA**1**  Supplementary Data 1

Genes (18): MLH3 RAD54L CHEK2 RAD54B MUTYH BRCA1 FANCA ERCC2 FANCC BRCA2 RAD51 FANCL MSH6 POLG FAN1 PMS2 RAD51C ATM
Column: 41467_2022_28945_MOESM5_ESM.xls-Supplementary_Table_2-Unnamed_4
Caption: carriers, in CPDR cohort of AA or EA men, in comparison to corresponding control cohorts**2**  Supplementary Data 2

Paper: PMC8924169
